Paper: PMC5828950
Source: Rummagene, which extracts columns of genes from supplementary tables. Genes are given as human symbols even where the study used another organism, and not in the table's order.

Column: v1.xml-Table_1-Gene
Genes (6): BICC1 FGF14 FOXP1 MRPL12 PEX5L SNX7

Column: v1.xml-Table_2-Gene
Genes (17): BICC1 CLN8 DARS1 FBXL7 FGF14 MCM6 MRPL12 NLGN1 NRXN1 PBX4 PEX5L PRRX1 RBM19 SCGN ST6GALNAC3 TRIOBP ZNF775

Column: v1.xml-Table_3-Gene
Genes (7): AKR7A3 DCUN1D4 DUSP3 HARS2 HSD17B13 MARCHF3 POGZ
